Paper: PMC4174016
Gene lists read by software from the paper's tables and supplementary files (Rummagene). Names were converted to human gene symbols, whatever the organism studied; row order is not kept.

Column: c-70-00784.nxml--Unnamed_0
Caption: The results of our 13C SS-NMR calculations are listed in Table 3 **▶**  Experimental and calculated 13C SS-NMR chemical shifts (p.p.m.)Deviations compared to the experimental values are indicated in parentheses. All calculations are based on optimized structures at 1200 eV (as described in the text) and are carried out at 1200 eVC1C2C3C4C5C6C7C8C9C10C11MADRMSD
Genes (8): C12orf57 C2 C3 C4A C5 C6 C7 C9
